Paper: PMC10731383
Source: Rummagene, which extracts columns of genes from supplementary tables. Genes are given as human symbols even where the study used another organism, and not in the table's order.

Column: fgene-14-1270983.nxml--Proteins
Caption: in terms of their expression and function by targeting m6A writers, erasers, and readers (**Table 2**)  ncRNAs modulate m6A regulators in cancersMETTL14IGF2BP1IGF2BP2IGF2BP3ZC3H13FTOMETTL3YTHDF2WTAP
Genes (9): ZC3H13, IGF2BP1, IGF2BP3, IGF2BP2, METTL3, YTHDF2, FTO, METTL14, WTAP
